Source: Rummagene, which extracts columns of genes from supplementary tables. Genes are given as human symbols even where the study used another organism, and not in the table's order.

Genes (5): CD4, CD19, CD68, CD8A, CD5
Column: Table_1.docx-0-Target_Antigen
Caption: blocks were made for microscopy studies. Antibodies used for FC studies are listed in **Table S1**  Antibodies for flow cytometry  Click here for additional data file

Paper: PMC7985329
